Paper: PMC4476172
Gene lists read by software from the paper's tables and supplementary files (Rummagene). Names were converted to human gene symbols, whatever the organism studied; row order is not kept.

Column: 12979_2015_32_MOESM1_ESM.docx-1-Additional_Table_2_Antibodies_used_in_this_study
Genes (8): CD19, CD27, CD34, CD38, KIT, NCAM1, PTPRC, SDC1
